Paper: PMC11808308
Source: Rummagene, which extracts columns of genes from supplementary tables. Genes are given as human symbols even where the study used another organism, and not in the table's order.

Column: jrd-71-024-s001.pdf-0-Gene
Genes (11): NLRP3, NFKB2, TLR1, CXCL8, NOD1, TNF, TLR4, ACTB, IL1B, TLR2, TLR6
